Source: Rummagene, which extracts columns of genes from supplementary tables. Genes are given as human symbols even where the study used another organism, and not in the table's order.

Genes (6): PAK6 PAK2 PAK5 PAK3 PAK4 PAK1
Column: 12935_2022_2689_MOESM25_ESM.xlsx-Sheet1-Gene
Caption: are the coefficient and mRNA expression of each PAK family member, respectively (Additional file **25**)  Additional file 25: Table S1. The coefficient of each PAK gene family member

Genes (5): PAK1 PAK6 PAK2 PAK4 PAK3
Column: 12935_2022_2689_MOESM31_ESM.xlsx-SheetName-symbol
Caption: respectively, and then analyzed the survival difference of tumor patients (Fig. 2E, Additional file **31**)  Additional file 30: Table S7. Divided the expression of PAK1, PAK4, PAK6, and PAK7 gene into high- and low- gene expression groups for GSEA analysis in GBM

Paper: PMC9442929
